Source: Rummagene, which extracts columns of genes from supplementary tables. Genes are given as human symbols even where the study used another organism, and not in the table's order.

Genes (16): UNC80, RBPJL, CYRIB, POP1, ADCY5, SCGB1D1, CLTCL1, NLK, AIRE, CYP3A43, ZNF257, GORASP2, PYY, TSPAN3, PRPF3, HOXD11
Column: srep43810.nxml--Target_ID
Caption: hypo-methylated genes was shown to have single nucleotide polymorphism (SNP) from query sites (Supplementary **Table 1**)  Top ten hyper- and hypo- methylated genes in whole blood genome in MTLEcg01813209CYP3A43UNC80AIRERBPJLSCGB1D1FAM49BFLJ44606PYYNLKcg11582617ADCY5HOXD11ZNF257CLTCL1ZNF702PGORASP2POP1TSPAN3PRPF3

Paper: PMC5343463
